Source: Rummagene, which extracts columns of genes from supplementary tables. Genes are given as human symbols even where the study used another organism, and not in the table's order.

Genes (2465): IL17B, ARFGAP2, WNT4, MSMO1, RGS14, PTPN1, THOC6, SSRP1, ANAPC1, APBA3, SSNA1, UBE2M, RTN2, FXN, ZNF839, TMEM41B, TRMT61A, NBPF12, KCNAB3, GALT, ALOX15B, SGTA, COBL, COMMD4, LAD1, PDS5A, USP13, ADAT1, FCHO1, FGG, MMP19, PDIA5, ADAMTS13, YBX3, CISH, MICAL2, ARHGDIG, ZNF446, ACBD4, BECN1, VDR, DNAJB2, SCAP, TAAR5, MRPL12, PTK7, DAP, AGPAT4, TRIM8, UGGT1, PGAP2, SLC25A23, RAP1GAP, NOMO1, IST1, RFXANK, INO80B, ESS2, NSDHL, ACTR10, OCA2, SSR3, SNRNP200, STOML1, CDH1, PEBP1, DFFA, DAZAP1, SLC35H1, FTSJ1, SLC75A1, CMTR1, PSMD9, TTC31, GP2, NLRX1, HSPA1A, BHMT2, TBC1D17, ST6GALNAC4, MDH2, TRMT11, SLC35E1, PRKAG1, NEDD9, HLCS, DPYSL4, GRAMD4, MCRS1, AHCY, PRUNE1, CITED1, ARPC1A, SEC24C, SC5D, DVL1, PVR, ECI1, PSMG1, CNPY2, FAM184A, ANXA5, WRAP73, PTPN3, TBCD, STN1, TMEM160, PPFIA1, GAPVD1, DGAT1, ANGPT4, BICRA, ZSCAN12, HHAT, REEP4, KDM1A, PPARGC1A, POLR1D, NTRK1, MRPL46, RTL8A, RARG, TENT4A, AHI1, TMCC2, CCDC92, PITPNM3, PPIA, UBXN1, ACTR5, SMURF1, HPCAL1, MAP3K9, GGA1, TRPC4AP, ABCD3, PEX10, TJP3, PAQR5, SLC25A17, NMB, SH3BGR, ZCCHC14, ATP6V0D1, GIPR, TBC1D9B, ADGRL1, OCEL1, TMEM147, PGLYRP1, SIGMAR1, ABCB6, HNRNPAB, POLDIP2, RIPK1, VASP, ZBTB7C, MED24, RER1, AKT1, DDX19B, ANAPC15, VPS39, HECTD4, AKAP9, AAR2, PDCD6IP, BCL2L2, SPIDR, ICMT, TRAK1, LRIG2, RAB11FIP1, FTSJ3, PAF1, YWHAH, SPR, KRI1, NOL6, APIP, POLE, SGF29, SLC39A4, GMPR2, GABRE, DGCR6, MYL6, MPST, ATP5PD, BDKRB2, ANKHD1, AKIP1, RACK1, ATP10A, DOCK1, VPS28, TMC6, TNNI1, BAHD1, USP21, IDI1, SKIC2, GMDS, PRG2, PAK6, SPCS2, HAGH, SCNN1A, TBXT, ADI1, PSPC1, CLCNKA, RETSAT, PROSER1, DHPS, ETV1, LRP2, TSEN34, MARCHF6, RAB17, CATSPERQ, SSH1, PIGR, RECQL4, HAX1, KDM2A, TIMM13, KRT18, PRKCZ, SETD5, DFFB, HOXB6, RASGRF1, HSD17B14, PCGF3, BMP8A, LIN7B, IRF6, AXL, ACY1, LONP1, DLC1, ETV2, NDUFV1, SDHA, TAGLN2, AKAP13, RIC3, SNCB, SCEL, TXNRD2, FBXL8, FURIN, TMEM63A, PPRC1, MEGF9, GLOD4, ZHX3, LONP2, NKX2-1, DDA1, SLC6A13, MFSD2B, FCN2, CDK12, DAD1, PTDSS2, PATJ, GPRC5C, TRAF4, BPHL, SPAG9, RNF10, TGM1, PLXNA3, ZNF226, NPLOC4, FBXO2, ADIPOR1, MBD3, EIF2B3, KMT5A, GTF3C5, HUWE1, MAPK9, POFUT1, ANXA11, CD300C, CCHCR1, CPNE1, CACNA2D3, NR1D1, CXXC1, NPEPPS, GALE, POMGNT1, MAPK8IP1, IKBKB, RSAD1, GSR, ARAF, NFKBIL1, FABP4, DHRS11, NUDT9, TRIO, FAHD2A, TRMT112, SLC19A1, PRR3, DIP2C, AVPI1, ASRGL1, ECHS1, DLX4, ENTPD6, CACNA1A, KCNK10, WDR46, EIF3B, SCRIB, MYH3, SLC6A20, FAM53C, CCT6B, TSPAN31, UBE2A, MOK, GCNT4, DUSP8, PPIC, RRAS2, SLC7A9, TTI1, PLEKHM1, CASK, CDK9, GCGR, NUP214, PPP2R5D, EEIG1, KCND3, POLR3K, ADGRE1, ZNF34, SDC1, MAP3K6, PGP, CHCHD2, ATP1B1, WNT11, SNRNP35, SLC27A5, GMPPA, DDN, SSR2, PLA2G6, ARHGEF7, SFXN3, METTL25B, RPL37, DHX38, PHKG2, LRRC47, ACTR3B, TAF11, ECHDC2, TFDP1, UBR4, JMJD6, PRKAR2A, SDF2, AIMP2, TPPP, PRSS22, PDGFD, YARS1, SCNN1D, NFATC4, DHX35, MIEF1, LSM4, PER1, CCDC22, TEC, ZNF747, BTD, MPZL1, PREB, PTBP1, GSTM2, SLC4A3, RNF19A, GNA11, QPRT, KIF13B, NCOR2, EIF2S2, CDH16, PRR4, ABHD14A, NINJ2, RTL8C, ACYP2, GEMIN8, CRYBA4, HSD17B4, LONRF3, UNC13B, ERAL1, PLEKHH3, ORMDL2, SEMA4F, DENND4B, WDR77, PFAS, PGAP6, TK1, AMT, RHBDL1, CEP170B, ATP9B, KCTD13, TMC5, FGA, GUK1, DPM2, REEP2, STIM1, HADH, CDS2, RETN, TRIP6, TMEM8B, FBXL15, SNU13, CSHL1, ALDH2, AGXT, OSBPL10, CYP46A1, ZGPAT, ANTXR1, DOK2, CNKSR1, RAB1B, ZSCAN18, UNG, AKAP17A, BCKDHB, EEF1A2, AP2A2, COMMD9, MRPL9, LDHB, CDC123, PISD, SURF2, PTGES2, CFL1, IL36R, SLC35B1, KATNB1, CDADC1, RHOT2, TMUB2, LRRC42, VEGFB, FAM117A, ZNF451, CD163, NEU1, SLC67A1, GRB14, NFE2L1, IL11RA, SAMM50, PLXNB1, REXO2, YAP1, S100A14, PDAP1, CYB5B, SNTA1, SEC13, HYOU1, CAMKMT, UBE2L5, CUEDC1, C2, HSPA5, TMEM161A, ANXA4, FKBPL, LRRC1, ZNG1B, BRD1, AHSG, RBM5, DNAJC11, HNRNPDL, PDE6B, WNT5B, GCNT2, LZTR1, KRT83, ZNF45, CDKN1A, NABP2, MVD, SZT2, ZNF428, SLC25A22, TKT, TEAD3, AGBL5, MAPKAPK5, SLC35D2, DUOX1, COPZ2, PARP3, HMG20B, TSPYL2, SLC34A2, ST6GALNAC2, EIF3I, PSMB6, NCBP2, RBP4, AK1, CYP2E1, SEL1L3, APC, RAB4B, RGL2, DUOX2, SNED1, TKFC, COA3, SENP3, FBXO38, FGFR2, DDOST, GPKOW, KLC1, TRAPPC3, RMDN3, GPRC5A, TRIM39-RPP21, RPS23, PCDHGC3, AK2, HNRNPA1, ABCF3, GSTT2B, CABIN1, CLCC1, IKBKG, SAC3D1, JUND, PLA2G3, NAA40, RNPEP, PIN1, CNTFR, UAP1L1, OSR2, MPPED1, PDE4D, KHK, HCFC1R1, SPINK5, SRSF6, EXD3, GPR88, CGB7, ZNF768, TRA2B, DIO3, MRPS15, RPL10, MED9, LLGL1, SFSWAP, HSD17B10, MYL5, SLC25A4, HPN, PRSS16, MTUS1, PTGDR2, CDON, TANC2, TSN, PIGZ, TTLL7, CARS1, LMNA, H1-0, DRD5, PITRM1, RNPEPL1, CORIN, AGRP, CTPS1, ZSWIM8, NT5DC2, GANAB, ABHD8, SLC18A2, CHMP6, SFPQ, ITSN2, MBD1, DTX4, PDXK, PPP6R2, TRMU, NEIL1, IFRD1, GGA2, HUNK, ELMO3, CTNNB1, STX10, AGPAT2, PCID2, NAA60, GPR39, CES2, UBE2I, SARM1, FASN, FAM131A, CCNB1IP1, GRWD1, EPHA2, TRIM28, TMEM168, FKBP14, MOSPD3, AARSD1, XAB2, NFKBIB, DNM2, ZNF821, TUBGCP4, RRP9, ASNS, COQ4, TARBP2, KDELR1, ESRP2, KIAA0319L, CDC42BPB, GALNT2, AQP3, PPP5C, PPAN, SLC39A8, CASP9, CTTN, SRSF4, KDELR2, ELAC2, USP3, ILF3, RBM4, ATP2C2, TMEM94, MAP3K13, MKLN1, BRD9, PRSS53, MOGS, ADRA1B, ABL1, S100A6, KIRREL1, FIS1, WDR74, TCF7L1, GGCX, IL13, SERPINF2, VCY1B, CLK2, CORO2A, MEF2D, DMBT1, PUF60, SLC19A3, CFD, EGF, ATP6V1E1, TRABD, ATP4B, RCE1, GTPBP4, WWOX, LAMB2, DRD3, SHARPIN, LPIN2, ABCA3, GNL2, SCD, MAPKAPK2, CDK16, LRRC41, ACOT9, NSMF, ZP2, FXR2, RABGGTB, ELF5, FAM174B, NBEAL1, RRP7A, TBC1D8, SYNGR2, MCOLN1, PYCR1, S100A11, KRT10, MID1IP1, TPM4, PRSS21, NXF1, NME4, EDEM2, THAP7, PRPF3, ATP1A1, TSR1, SERPINA5, FOXD3, DAGLA, UBAP1, RECQL5, GRHPR, NOP2, GALK1, NOP14, PEX5, ALOX5AP, TCF7L2, TINF2, AKAP8L, CACNB3, AHNAK, P2RX4, PLXNA2, IPO9, SLC16A4, WNT3, KCNK7, HSFX2, SMAGP, UBN1, KIF3B, CITED2, SLCO2B1, DLG3, GUCY2D, HEMK1, ERCC3, TGIF1, LRRFIP1, EMD, NCLN, ITIH5, HMGCR, RRP12, H3C1, TNR, ANAPC2, MAT1A, SEC24D, AMH, BSDC1, COG8, ARG2, CIAO1, SREK1, AP3B2, PHGDH, WDR45, THEM6, EIF2B5, MACF1, MAPK10, F12, SLC25A14, KIF1A, NR0B2, KCTD14, MUS81, LRP10, MYL3, TACC1, CUL9, PFKFB2, DCAF1, CDKN2D, NPHP4, GALNT11, PPM1F, RRS1, PNPLA2, SNTB1, DVL3, PMVK, UROS, CACFD1, SIL1, DDX5, NR1I2, HADHA, ARGLU1, WBP2, MORC4, SGSM3, HSPBP1, H3C8, GAMT, NADSYN1, COBLL1, ECHDC1, AZU1, NOLC1, RHOB, PPM1D, SLC52A2, OBSL1, THBS3, TMED1, MYO5C, ILKAP, TM9SF4, CYP27A1, NAT10, HMOX2, GPN2, TNFRSF1A, ZDHHC6, NOP53, RALGAPB, MAN1B1, IFT27, AARS1, MAN2C1, SLC35A2, PABPN1, DDX39B, FPGS, SCAMP2, CATSPER2, UBAP2L, MYO1A, TP53I11, RHOD, RAD50, COX8A, NIPA2, NDUFA10, STX16, POR, RTN3, OGDH, ARHGEF28, MTCH1, KIF1C, PDLIM1, ZFYVE21, NDUFS2, HABP4, APMAP, ACOT8, NPR2, IL6R, TMEM106C, AMDHD2, TDRKH, ANKFY1, F11R, C4A, PFKM, MSH5, H1-4, TEX12, ANTKMT, ZNF207, SPINT1, NT5C, ABHD11, ENO2, SLC29A2, SND1, DIABLO, ICAM4, KAZALD1, COX4I1, VPS26C, PRG3, FTCD, GON4L, HECTD3, SLC45A2, MON1B, GOSR1, MAFG, POLE3, ARFGAP1, CLTB, CDK2, PLCB3, APRT, CRK, ADCY9, EGLN2, USE1, GCAT, ZFTRAF1, THSD4, LRRC59, AP3D1, ACP6, PPIP5K1, SLC26A6, RGS11, PSMC4, LRRC8E, BCL2L2-PABPN1, HKDC1, SEC61B, FIBP, EML2, SH2D4A, ARPC5L, MAPK8, TMEM74B, TSR3, LSAMP, RDH11, NIPSNAP1, SCAMP3, ATP6AP1, PTPN11, ATP8A2, SPRED2, MED6, SLC1A5, PARD3, GAA, FKBP11, ACOX3, MRPL11, RNF41, IP6K2, PMPCA, COA1, SREBF2, PRLH, SEPHS1, CRTC3, DUS2, ARL2, MYO15A, TFCP2L1, ZNF500, DGCR2, SLC25A20, SETD6, FADS1, EXOC3, CNOT3, ZNF593, GLS2, PKD2L1, XKR8, TXLNA, DPH2, AKR1C4, SUCLG1, PCBD1, FAM110B, COL8A1, G6PC3, ALG12, PAXIP1, RABEP1, USP36, FBXW2, PILRB, VPS72, ZC3H7A, TEX261, ADHFE1, AREL1, DKC1, PYGO2, SLC9A8, MVK, AMBP, TSPAN4, VKORC1, BEX4, EZR, LPIN1, CDK5RAP3, TP53I3, RAB40C, ARHGAP8, CDK5RAP1, CHKA, ZNF516, DHCR7, ACKR3, TRPM4, THBS1, KLF11, WDR59, PAM16, TMEM86B, LHX3, PPP2R3B, GJB1, TMEM143, SIAH1, LAMTOR5, MPPED2, SLC4A2, ST7, ENOSF1, MRTO4, MRPS34, CCDC57, MIIP, DDAH1, KLHL18, USP53, PLXDC1, RABGGTA, PPP2R5B, LMF1, NOS2, SPAG7, AAAS, TPSG1, UBE2S, OSBPL2, MUSTN1, SERPIND1, HNRNPK, DMTN, SUPT16H, INSRR, CLDN7, OLFM1, RALY, EHMT1, HOXC5, KLK13, MKNK1, LRRC3, ODAM, PDE4C, ACLY, DRD4, MRPL24, POU6F1, GSS, MZT2B, KIF22, CHMP1A, PPP1R13B, ALX4, DDX19A, GFUS, PAXBP1, MAPK7, CRLF1, GPT, IPO4, SERPINA1, ELMO2, KCTD5, TYK2, PLAAT3, PMF1, MTMR12, NDUFAF3, NINL, CYP51A1, NHERF4, MGRN1, CDC25B, CRYM, ASPHD1, PYCR3, KAT8, ATAT1, IFRD2, LETMD1, PI4KB, LSR, RFX2, SHC2, CES3, CEND1, DUSP3, FGFR1, PRPF31, EIF4A1, MAPK8IP3, CLCN4, RUNDC3A, EXTL3, LMAN2, PCDHAC2, ARMCX4, USP19, RORB, MRPL23, CDK20, NEUROG2, CHD1L, CPSF7, AHCYL2, PRRG2, CEBPE, LBX2, IQSEC3, CYB561D2, LLGL2, MLLT1, SYBU, TPD52L2, SOS2, PHF2, PECR, NFATC2IP, CEP70, NOC2L, NRXN1, PACS2, CHP1, JAG2, PPP4C, FKBP2, SLC24A1, COPS7B, LARGE1, ACACA, FOXRED2, CPSF1, SRSF8, NSD2, RFC2, MTARC2, SNX1, NR5A1, A4GNT, FADS3, RPS3, RING1, SNRPA1, CREB3L1, TMEM242, AVPR1B, EEF1D, ATL2, MYH15, LMBR1L, ZNF394, COLEC12, RAC3, GALK2, PCNT, CERS2, CYP2W1, F8A2, C1QTNF3, LTBR, RNF34, TM7SF2, PMM1, VPS37B, APOLD1, CD63, TGOLN2, TPSB2, DSG2, SLC19A2, TMEM248, MAPK14, VAT1, CCDC154, ASS1, ATF6B, HARS1, APEX1, CTAGE9, ELL, NR2C2, ACAD10, PQBP1, MBD4, GTF3C2, MRPL28, DVL2, OS9, ACSS3, ARPC4-TTLL3, MYO1D, ABCC2, WDR73, BFAR, SDF2L1, RYK, UROD, MLF2, CLTA, EMC1, ZNF76, PGAP3, PTPN18, ORAI2, DCPS, TMED9, ZNF408, FANCA, SLC39A7, BABAM1, RPS27A, CEACAM5, PRPF4, EMC9, PDLIM2, DOK4, MAP2K7, FAH, AKAP1, DNAJC9, SPRR3, NDRG3, DYNLT1, VARS1, RAB15, IDH3G, MED23, SYNCRIP, CASP8, SEC61G, EIF4G1, RPS6KB2, ARHGAP35, UNC93A, PTK6, ASIC3, MAPT, SIN3B, ZMYM3, CYB5R5, PTPN4, DPF2, EPM2A, UBE2D4, DEPDC5, CBLC, HYI, DDX49, PACSIN2, AREG, MICAL1, APC2, OPA3, BAD, CCDC51, CALU, IL17RB, POLR1C, BHLHE40, GUSB, CSF3R, NDUFAF5, EPB41L1, SGSM2, SAYSD1, MST1R, UCKL1, ATP5MC1, RBM23, RBM19, GCDH, HRAS, TARS2, SLC16A5, APTX, MAPK1IP1L, MERTK, CHST10, GGA3, CDK11B, EDEM1, PHLDA3, TMEM214, KRT7, NUP85, COLGALT1, COPS6, UTP20, DEDD, IDH3A, FUBP3, MYOC, MARK3, GORASP2, PEX14, PDLIM3, API5, APOBR, LCAT, CSPG4, OSBP, B4GALT2, TNXB, POLR3E, DGKQ, SEC61A1, SUMO3, MAN2A2, ACADVL, HNRNPF, TMEM186, ADAMTS9, ZNF609, DCTD, NOAZFP, TSKS, CSNK1D, E4F1, WWC3, SETD4, FADS2, USP7, TUFM, RPS15, GALNT12, GOT1, RMND5B, NFYC, NUDCD3, SUGP2, ADAP1, TPSAB1, LDLR, PNPLA6, CDK2AP2, CST2, TSPO, ACP3, ICA1, DHCR24, SAP30BP, PFDN2, PDE4A, DECR2, C1QBP, SELPLG, PAFAH1B3, BCR, CLCN2, SPG7, PLA2G1B, NQO2, AIRE, HACL2, VENTX, WHR1, AKAP8, BMP8B, SGSH, LYPLA2, ZBTB40, TUFT1, HTT, LGALS3BP, ACOT1, ARFIP2, IGF2R, ACAD8, FSTL4, CDK4, HGSNAT, PARN, IMPDH1, SCIN, ALG13, LUC7L, ITGB6, DDX50, COASY, NOL3, NDUFB8, GPAA1, GDI1, KPNA6, AIG1, TPST1, MLN, AMHR2, TMEM43, CD47, PHF7, ASL, KBTBD11, SREBF1, CHRNA4, AGAP2, PSME3IP1, EIF2AK1, KSR1, HGS, SS18, MRPL18, MRPS16, CCDC69, RHEB, RPRD1A, ELAC1, MFAP5, CCN2, SIRT7, PDCD11, CEP72, POLR2H, EIF4B, SMARCD3, RGS12, TREM1, COX16, CD55, CRCP, SLC25A5, CELF2, LAMA5, OTUB1, SLC35C1, MARK2, FAM50A, DGKD, PLPBP, NOL10, ZXDC, YIF1A, COMT, PEX16, DHRS12, SUMF2, KDM6B, TBCB, RPAIN, MEGF6, CYB5R2, MAT2A, TFE3, SDR39U1, CYB5R3, SENP2, SCRT1, TFIP11, COPA, CADM4, NACAD, SIX5, PIK3R2, OSBPL7, VPS52, TNPO2, KCNQ1, FA2H, ECHDC3, CSNK1G2, SMG6, ATP2A2, CDC37, ZNF444, PPP4R1, PAM, GOT2, PIGQ, MXD3, RAB27B, ARHGEF2, RAD17, THADA, GPR75, CRYBB2, RBM3, MAGEA11, PRKCD, PPIL2, CNR1, ZNF696, SHH, CD101, ETS2, MRC2, TSPAN3, H2BC3, TNFSF15, ALPL, POLM, MALL, NAT9, CENPO, GSTP1, MSL1, SPPL2B, OSGEP, DNAJC4, DOHH, DEF8, TSSC4, TMPRSS2, PWP2, DUSP21, MTHFR, MYO18A, CCNJL, COPS7A, CLDN15, SEC16A, ZNF783, LETM1, SFRP5, TNFRSF12A, NELFCD, PSMD2, EWSR1, JOSD1, TNNI2, NISCH, CIAO2B, TPD52L1, LCMT1, NR6A1, RBM10, CACNB2, RPP25, SLC2A8, IL1R1, TBC1D30, SF3A3, STK11, PCDHGA2, TBC1D2, ATXN2, CCT7, RAB6A, ALDH1A2, EXO5, PA2G4, HNRNPA3, AFF4, PDIA4, CCDC86, KRT13, TRIM16, LAPTM4B, SRRM2, GPRIN2, SNRPF, PHF1, GLB1, FUT3, DNAJC17, MAP3K10, SPRY4, MACROH2A1, ABCA4, KCNN2, ASCC2, RAD9A, OR12D2, SIRPB1, ETFDH, FAM168B, PPP2CB, OPLAH, ROCK2, PLAAT1, B4GALT7, WNT7B, BET1L, LRPAP1, TUBGCP5, RASSF7, E2F4, TNFSF12, KAT5, DAG1, TAF5L, BICDL1, GLYR1, EIF2B4, TTN, MLX, CLIP1, GPA33, OSMR, CYTH2, PCOLCE2, POP5, CAPN2, SLC9A5, PNN, INPPL1, TIMM44, OTULINL, UBXN6, FOXA2, DPP3, SLC10A3, MMS19, GRN, SSH3, MRPL57, SMARCD2, HP, RABAC1, UNC45A, TBL3, CACNB1, GPC1, PRR5-ARHGAP8, PSMB5, NOVA1, HOXD1, ELOVL1, EZH1, NR4A1, WDR83OS, CHI3L2, CTSV, B4GALT4, FGF22, P4HB, IZUMO4, MKS1, WNK1, GATA1, ANXA7, ESR2, AP1G2, ZNF276, PEX11B, DHTKD1, R3HDM4, MLPH, HILPDA, BMP1, EVPL, PLEKHJ1, PIP5K1C, ADAMTS1, RASSF1, NAGPA, DIRAS3, CD2BP2, HNRNPH1, GFAP, DCUN1D4, ITPK1, ARPC1B, CREB3, CAPN1, PPP1R15A, TLCD3A, WDR25, ACIN1, CEP85, ALDH3B2, MYO6, SPATA6L, SEC23B, AP3S2, RERE, MTARC1, ATP6V0E2, EIF5A, CD59, IDS, MUC1, MAGED1, ATXN7, LSS, MCL1, PXMP2, VAPA, GABBR1, ATG4B, TMBIM1, FPR2, POLR2C, NONO, PORCN, SPSB3, ACAT2, SMPDL3B, NFATC3, PRKAR1B, KCNK1, EDF1, SLC5A1, IL17RC, DSTN, PDE8B, ZDHHC7, LRRFIP2, KLF6, COA4, AHSA1, RETREG2, SFN, MELTF, POMT2, RCN3, HNRNPM, MPDU1, POLR2E, RPS28, CS, MZT2A, ZNF638, RNF141, TELO2, TCTA, ZNF335, FNDC8, SRSF9, ZMYND8, HSD17B1, NLRP1, ZNF787, TXNL4A, PDE8A, PGC, SFTPB, ACOXL, CNPY3, PIGG, NDUFB11, PTP4A3, AP1M2, RPL8, DPM3, TRAPPC2L, NUP160, SRSF5, THOP1, EDN1, GFPT1, CNPPD1, ABCG1, RHOBTB2, U2AF1, KIFC3, GIPC1, F3, NOL7, H4C2, YIPF3, BAG1, ARHGEF16, CERS1, NCAPH2, EFCAB14, MCUR1, PIGL, TAF1C, RAB9A, CLN6, SEZ6L2, TUBG2, EPS8L2, BAG6, ATG4A, NLE1, WWP2, ABHD5, NEK9, ABT1, MVP, CDK13, VARS2, SHC1, ATP11A, ACP5, LAMP1, KLC2, PPCDC, PTPRF, CNOT8, GPD1, SLC11A1, SLC25A6, PACSIN3, ZRSR2, PHACTR1, PICK1, PIDD1, TBC1D22A, ABCB8, DBH, ST14, MPZL2, SNF8, TMEM222, ARID3B, USP39, HNRNPA2B1, LAS1L, GCN1, RNASE1, NEDD8, GTF2H4, PCIF1, GALNT10, MRPL49, RUSC2, TSEN2, PRDX6, SPEG, HDAC6, MAN2B2, NCOA6, ALPI, ARF6, ZFP36, KLF4, TFPT, TRO, P2RY2, MUTYH, ERN2, MYL12A, AURKAIP1, PCDHGC5, COQ6, ITPR3, PLEKHB1, FRS3, NEUROD6, TMEM97, METTL22, NPC1, CWC25, ERMAP, SUPT6H, TMBIM6, CNDP2, TTYH1, MGAT3, ALOX5, TSC2, PNPO, NDUFB4, GTF2I, ZNF512B, NKX6-1, IFT57, FAM3A, CTAG2, ASB1, CALML5, MTMR10, DDAH2, LIG1, TRAFD1, ASAP3, SEMA3B, WSB1, REC8, PDCD6, TAPT1, PPM1G, UCN, CYB5R1, NPAS3, HOMER2, RYR1, RNASEH1, DCAF8, GPBP1L1, TJAP1, PATZ1, SHC3, MZF1, PSMD3, EXOSC4, UPF3A, B3GAT3, AFG3L2, KLHL29, DNASE2, RCOR1, LPCAT1, EXOG, ME3, EPHA1, ALS2CL, OTUD3, CUTA, DDX51, SUPT5H, GNB2, CAPNS1, MED27, RIOX2, BRMS1, DEXI, ARF5, SHMT1, PSMD8, JMJD4, WDR41, PLA2G10, FAAH, POLR2F, FAM47E, NFX1, ARFGEF1, ECSIT, CHGA, MTMR3, DLG5, DDX42, FLOT2, SVIL, PLPP1, YJU2B, SOX14, AKR1C1, RRBP1, DNMT3L, MCCC2, DXO, CELA3B, BAX, CDC42EP3, SPINT2, CLDN16, LRRC37A3, HPS4, BLVRA, BAP1, DIAPH1, CANT1, RPL27A, SORBS2, RNF146, GPHRB, VSIG4, CCDC106, SLC68A1, INSR, NPFF, MYO1B, TTC39A, ITM2C, KCNQ2, FGFBP1, DRAP1, BACE1, PAN2, SLC37A1, PPP1R37, B4GALT3, MOAP1, TOMM40, JPT1, EI24, UBXN2B, CD70, ATAD3A, DHODH, WWC1, FDXR, GNL1, SERF2, MRM2, CBFB, SNRPD3, TNFRSF10D, CDK10, YIPF2, EBP, TRMT2B, FASTKD5, HOXA11, PRICKLE3, ONECUT1, NME2, CCNL2, CYP2R1, PINK1, ALPK3, MAGOH, PIP5K1A, MPI, BMS1, GAR1, RETREG3, DTX3, HABP2, NUCB1, GPSM2, PON2, CTAGE15, ESRRA, MYL10, ADRM1, LPCAT3, H3C7, SST, CRTAP, POFUT2, DNPEP, HSD17B8, TESK1, GOLGA2, TMEM11, RETREG1, POU4F3, TRIM26, HNRNPUL1, PCSK7, KPTN, GDE1, POLR2L, RNF126, SYNE1, FLVCR2, PDCL, KCNJ12, CDT1, TLE2, H2BC12, LRP5, IFT140, TMEM80, DLST, PLEKHA4, GRB7, GORASP1, SH3GLB2, POGZ, PCYT2, KRAS, ADAMTSL4, P2RX1, LARP4B, PAFAH2, DLG1, STAC, DHX32, ARFRP1, HACD1, ICAM5, ITPA, SLC7A6, CEMP1, ZNF81, ZBTB17, GRIN2C, NAA10, SNX17, TCEAL4, ESRP1, PSMD11, TP53BP1, EXOSC2, METTL17, BSPRY, SLC67A2, AHCYL1, RNF123, SQLE, PRCC, BAHCC1, PHB1, MKKS, IDUA, STK3, NHLH2, GPS1, MTA1, PNMT, VEGFA, SLC61A1, TOE1, ABCC3, FAF1, LSM14B, MMP24, SCGN, MYH6, SSX4, SH2D3A, STXBP2, SEC31B, HMGCS1, GNG5, HEBP2, SUGP1, ELANE, DLK1, EPS8L1, NDUFS8, FLNC, CFI, MRPL16, A4GALT, PITPNA, TMEM134, MAEA, IMP4, ACACB, PSMB1, CLTCL1, IRAK1, URGCP, FDPS, NELL1, FOXB1, PRAF2, IDH3B, MMP17, ALAD, FARP2, AEN, INPP5J, USP34, HOOK2, WDR6, SLC30A3, FKRP, DHRS1, ABCB1, BCL2L13, TRIM25, NDUFB7, APH1B, SNRNP40, PRMT8, YKT6, TRAPPC12, TUBB6, MINK1, ETFB, EXOC7, CHMP3, RBM6, SNRPN, HAUS5, ZBTB24, OCRL, SLC27A3, PIP4K2C, S100A10, RAB25, SIK1, ACSF2, ZNF165, TIMM23B, IFNA6, PPP1R11, COL9A2, TMBIM4, BCL7B, STAMBP, ABCA7, HIC2, TK2, COPZ1, TMEM120B, ATXN2L, NOL9, LITAF, FUT6, HK1, UFSP2, PCCA, PYGB, TOM1, SRRT, RBPMS, EMC6, SLC2A11, AKT2, MYO19, LPAR2, DDB1, VWA1, CLCN6, PAX8, IVD, RIC8A, POLD2, RPH3AL, TOM1L2, TM9SF1, GABARAPL1, CYP20A1, CCR10, RNF25, GNB3, ROGDI, NPC2, BORCS8, FASTK, UIMC1, TMEM165, AGO4, S100A5, ARIH2, RANGRF, CDK18, RAPGEFL1, APOH, DDRGK1, MLXIPL, ASGR1, LMX1B, ABR, PRKN, BAIAP2, TROAP, OR1D5, MGLL, UBE2G2, SRA1, MYO9A, RIPK4, IMPA2, ZMIZ2, CXCL5, INPP5B, HDAC1, PIGO, AMIGO3, EIF4H, STAP2, SAFB2, GLO1, ZNF224, PPP6C, POM121, METTL3, PPME1, NDEL1, FBXO7, COG7, FAM193A, UBA1, AIFM1, ZNF155, EFNA4, CRELD1, FBXW4, AAMP, SIVA1, FLII, VDAC1, TMED3, PRR14L, THTPA, HMGXB3, QTRT1, SLC52A1, U2AF2, DOLPP1, SUOX, RAD23A, CHFR, AMN, ARHGEF5, BUD23, ARMC7, PRODH, ABCF1, DHX16, KCNH4, SLC20A2, RUSC1, AFDN, APEH, NR2F6, CIAPIN1, GNL3, HEXIM1, SMYD5, CAPN9, SCMH1, CPSF4, CHMP1B, WDR13, MDM4, DPAGT1, KCNG2, HDGF, CTSD, ANKRD40CL, SLCO3A1, ICAM1, TMEM164, RAD54L2, TNFRSF10B, BLVRB, SLC25A1, PAFAH1B2, SPATA2L, ARR3, GOLGA8A, PKP3, NIT1, SLC17A5, NECAB3, EIF4A2, TST, AACS, DCXR, NF1, NDUFA5, TMEM87A, AGAP5, SLC9A1, AP5Z1, DEFB1, RXFP3, TBCE, MFN2, DUSP22, KRT16, DUSP1, JTB, HPGDS, CTSH, ENO1, HDLBP, MAPK13, VPS4A, IQSEC1, MAPK4, LAMB4, DUS1L, UBE3C, CCS, EIPR1, EMC7, ADAM17, ARHGAP44, PLA2G15, BCORL1, TAF6L, GABRD, EBNA1BP2, SACK1E, STK25, FBXL12, SUN1, TRMT1, HDDC2, CEP104, GAP43, DCTN2, LSG1, TES, GTPBP2, MACROD1, ROS1, TLE5, TRMT2A, TMEM53, STX3, HEXA, APLP2, JMJD7-PLA2G4B, COQ7, TUSC2, NEUROG1, OSBPL9, PNPLA3, PLCXD1, IL11, AGK, SNRNP25, TUBGCP2, NRIP2, BCL2L1, TAF10, HSF1, POLG2, PRPF8, TCOF1, IGFBP6, REEP5, EDC3, ST3GAL1, VPS16, RFNG, FLOT1, UBTD1, NOC4L, EIF1, ACADS, SLC16A8, MTRR, GDF15, ALDOC, HOXD13, S100A1, SLC25A38, SRSF2, EFS, CCN1, NCSTN, RXRA, STXBP1, ARMC9, LRRC20, TAOK2, THAP4, HOXC4, LILRA5, PLPPR2, NAGLU, ODC1, LRIT1, ABCC8, ASAH1, SLC50A1, CRTC1, SEPTIN8, ARHGAP24, PHKA2, C4BPB, PDXDC1, ERP29, RPL13, KATNIP, PTPRU, GPATCH8, DEGS1, CSTB, ITIH4, DELE1, SMARCA4, EFNA5, FCGRT, MECR, PRKAB1
Column: pgen.1004173.s003.xls-Sarcoidosis-DOWNREGULATED

Genes (18): CRYBG3, BCL2, PTH1R, MT2A, MID1, CDKN1A, IL11RA, DHRS3, TNFRSF1A, NFKBIA, IL4R, MT1X, AHNAK, MT1M, FAM107A, NFASC, ITPKC, KAT2B
Column: pgen.1004173.s004.xls-3_CNS_up_3_CANCER_down-19_genes
Caption: **Table S2**  Differentially Expressed Genes (DEGs, q-value<0.05) deregulated in opposite directions in CNS disorders and Cancers. The two first sheets correspond to the DEGs that are significantly deregulated in opposite direction concurrently in the three CNS disorders and the three Cancer types (as in Table 1 and Table 2 ). The following two sheets list the DEGs that are deregulated in opposite direction in at least two CNS disorders and two Cancer types. Sheets number 5 and 6 show the DEGs deregulated in opposite directions in at least one CNS disorder and one Cancer type. The last four sheets enumerate the DEGs deregulated in opposite directions in at least two CNS disorders and one Cancer type and DEGs deregulated in opposite directions in at least one CNS disorder and two Cancer types.(XLS)  Click here for additional data file

Genes (65): OAZ2, PRPS1, NUDT21, RPRD1A, FARSA, CDC123, ATP6V1C1, TTPAL, RANBP9, SMS, MECR, PEDS1-UBE2V1, NUP93, IARS2, LSM4, SRSF2, CCNB1, PPIH, NMD3, APOO, PHF14, GUF1, GMDS, FIBP, ARL1, TOMM70, MRPS33, MRPS7, DNM1L, BPNT2, TFB2M, YKT6, IARS1, FEN1, MRPL12, TSN, VDAC1, SMYD3, MRPL42, TBCE, TFCP2, HSPA13, ACLY, GGCT, KPNA1, ZWINT, NME2, BRCC3, EEF1E1, UCHL5, TUBGCP5, PSMD8, SLC35B1, SRD5A1, MRPL15, CGREF1, UBA5, RFC3, API5, TMED3, TIMM23B, MRPL4, TMEM177, GCFC2, NIT2
Column: pgen.1004173.s004.xls-3_CNS_down_3_CANCER_up-74_genes

Genes (813): GPHRB, ZWILCH, ADK, TRAPPC3, PRAF2, ATP6V0B, ADSL, HEMK2, TUBA3E, TCP1, BRD9, DIABLO, BPNT2, TNFRSF21, METTL1, METTL13, PPP1R2B, ATP9A, GLMN, CLTC, PCCB, TIMM23B, MLH3, CARS1, SYNCRIP, ACTG1, CPSF6, RAB35, PIAS2, FEN1, DHRS11, PDCD6, ATP6V1C1, COMMD10, PANX1, CKAP2, SOS1, CCDC6, YAF2, PRMT5, BMAL2, ERP29, CFL1, HEATR3, PTP4A1, PAK6, PPP2R1A, CACNA1D, NDUFAF5, GAD1, MRPS30, DDI2, MRPS28, UROD, MRM2, LBX2, MRPL23, ORC3, MRPL42, TSN, CCT4, PARN, GCFC2, BCKDK, HRAS, RPS6KC1, TRAP1, NDUFA8, HTRA2, SPCS3, NSDHL, PSMA1, SUSD4, ZNRD2, DUSP4, PRDX3, P4HTM, BZW2, TOMM22, PREPL, NETO2, SLC38A6, SLC39A6, ARFGEF1, PHF14, SENP5, STEAP1, TUSC2, PIGP, PEX11B, MAPKAP1, PPP2R5D, LGALS8, CLCN3, PSMD2, CKAP5, VAMP7, UTP11, GGCT, GNB1, PIK3R4, FZR1, EXTL2, COPS3, TBL1XR1, SPATS2, ATP6V0E2, ACP1, HSPA4L, ABITRAM, AGA, COPS7A, SRSF9, ZW10, INSM1, CCT6B, RASAL1, CKMT1B, PLCB1, RPRD1A, RIMS1, BZW1, DPY19L1, RNGTT, BPHL, COX8A, THOC7, NUDT4, ATXN10, GABRB3, LAGE3, OCRL, MRPL16, SYBU, RAD51C, PTGES2, CDC50A, ZFAND1, KIAA1549L, MRPS33, DNM1, HLCS, CIAO1, SOD1, RBFOX2, SERPINI1, DHX15, AKR1A1, MAD2L1, MLLT11, MINDY3, RANGAP1, CCT5, AVL9, TMEM135, THY1, PPID, RAB6B, MMADHC, VBP1, METTL22, STAT1, RMND1, CTNNA2, PTDSS1, ARPP19, WDR70, POLDIP2, FKBP11, KPNA1, TMEM177, NCDN, PDIA6, MCAT, RAB15, POLR3G, PTRH2, BRCC3, NOLC1, DYNLRB1, RAC1, STAM, MSH3, MAPK9, SNAPC5, DCAF17, PPAT, ZKSCAN5, RRM1, SCLY, SRPRB, WASHC5, ACP2, YEATS4, SNU13, TOPBP1, PCNX2, SCAMP1, BEAN1, COPS5, CSNK1G3, BRF2, MRPL22, STAU2, SLC33A1, HSPA8, PHB2, GLO1, MSANTD3-TMEFF1, MAST1, COX7A2L, ERC2, GEMIN6, PEX7, UXS1, UTP18, LAPTM4B, EIF2B3, AACS, EIF2S1, DRG1, UAP1, PEDS1-UBE2V1, UBE2N, CDC123, RPGRIP1L, DLAT, NEDD8, ARF5, NPTX2, PRPF19, BABAM2, MRPS27, TTC9, MRPL13, ACO2, TUBGCP4, CPD, NSA2, CACNB3, NCKAP1, NDUFA7, B3GALNT1, ABCE1, MAGED1, ZNF593, ENOPH1, GFPT1, ENO2, FHL2, PTGES3, ZNF544, ADSS2, MRPL15, TAF12, FAM216A, NDUFS2, CELF1, TFR2, MET, AASDHPPT, LETMD1, ATP13A2, HARS1, PCYOX1L, PSMD8, KIF3C, ZMPSTE24, MPI, IDH2, LANCL1, OXA1L, GOLPH3L, PPP2CA, MRPL11, SNRNP27, MTX2, LYRM2, MRPL12, SLC25A22, ECD, CERS6, TARS1, HSPD1, GOSR2, MFF, FH, OAZ1, LYSET, NRIP3, SAR1A, UTP25, HSF2, DEDD, SC5D, MTCL1, HPRT1, NCBP1, GOLT1B, NMU, CYB561, RNMT, LIAS, NSF, TASP1, DCTD, EDC3, TMED2, UCHL5, TBC1D30, AGMAT, TEX30, SMYD2, SCAMP5, RTF1, TUBB, AZIN1, MTMR1, COPS8, SNRNP25, PFN2, NIF3L1, MTPAP, UQCRC2, ABCF1, EMC9, IARS1, BYSL, LIMK1, ARF4, COX5A, PSMD1, PCMT1, USP14, B4GALT7, NDUFB6, GCAT, GCLM, LSM4, TMEM208, PSMC3, PSMB6, GPATCH2, UBFD1, SRPK2, MEST, GALNT11, CXXC4, RPAP3, YIPF5, SLC35B1, PTPRF, NUBPL, INCENP, RAB1A, SPCS1, DPP3, CCDC51, SPINT2, ARFGEF2, GABRA4, GOT2, SPTBN2, KIF2A, RPA2, TUBA1C, TUBGCP5, TOX3, KDM1A, MED6, SLC12A2, DYNC1I1, AIMP2, NUS1, NDC1, LRP12, ACTR3B, NMD3, MRPL4, DUSP12, MSH2, CCT2, TMED3, MRPL18, DEF8, MCTS1, SEH1L, MZT2A, PGRMC1, PSMA5, POLR2C, NUDT21, YTHDF2, PSMD10, EIF5A2, LAMTOR5, LEPROTL1, C1QBP, FBXO28, GLRB, HLTF, RARS1, PPP3CB, MRPL58, PFKP, PSMD14, GAPVD1, TRIM32, UBE3B, TMEM209, ELP3, MRPL48, RUSC1, DMAC2L, BNIP1, AVEN, POLE3, ME1, HMGCS1, SEC22B, GRPEL1, NAA50, GSS, AP2B1, ZNF45, ENC1, STMN3, CGREF1, OSBP, ORC5, BCAS4, DCTPP1, MRTO4, CDKN3, YIPF1, TTPAL, UBE2D1, TUBB2A, PEX3, SLC30A9, TOR1A, FHOD3, QPCTL, TFCP2, WDR46, UROS, CALB1, GPI, DUSP14, SRR, CDC40, BCAS2, ANKH, MRPL2, CCT8, NF1, CAPRIN1, TRPC4AP, NDRG3, TIMM8B, TM7SF2, EBP, DDX1, DLG3, PSMB5, APOO, NME2, ZNF33B, FIBP, GTF2H1, USP46, ARF3, ZDHHC4, RFX5, EIF2B2, NHP2, AIFM1, MRPS35, ANKRD17, PCSK1, SRRD, PUF60, SCFD1, GLRX2, COMMD8, KATNB1, B4GALT6, UBE2A, TM2D1, BECN1, SMYD3, LDHA, COG8, NUP93, SLC25A14, LRRC20, ATP2C1, SAE1, PPP1CA, ASMTL, TMEM70, SEC61A2, PCP4, MIPEP, IMPACT, TIMM17A, EGR4, CREB3, UCK2, NDUFA10, PYCR3, PPP3R1, RANBP9, MOSPD1, CTPS1, MECR, CMAS, HS2ST1, RAB6A, GTF2H5, CYC1, PFDN4, CUL4B, SUMO1, STK39, AARSD1, SMARCA1, RACGAP1, GPRASP3, NIPSNAP1, RRAGB, ERO1A, PNKP, GLB1, TESC, DDX10, SRD5A3, SMAP1, AMACR, MAGEF1, EIF3CL, VDAC1, ASH2L, LYRM4, ANKRD26, APEX1, TUBB3, PSMD13, AP2S1, YKT6, COQ2, COQ3, POLR2K, STK25, TRPM2, AAGAB, ACAT2, FHIT, ACOT8, KIF11, ARPC1A, TYW2, LRRC40, API5, TTLL1, RABIF, IARS2, ALDH1A3, GAPDH, INPP4B, THNSL1, APEH, NOP16, NDUFAB1, ODF2, SEPHS2, ZNHIT3, CAMK2B, EEF1E1, DNM1L, MTUS2, NEU1, BABAM1, FJX1, PSMA7, SLC39A9, RAC3, LANCL2, GDI2, RBM3, GUF1, ZWINT, SEC23IP, CLASP2, SSBP1, FLAD1, MTMR2, ELAC2, NANS, IMP3, PRC1, SRD5A1, SLC25A32, POLR3K, PARL, DBNDD1, CISD1, TIMCC, NAPG, ATP5F1B, TUBA4A, TUBB4B, PRPS1, PSMB1, TEX10, PSME3, TMEM97, GGH, VARS1, CIAPIN1, ATF2, HSP90AB1, NIT2, CCNH, TRIM27, SSX2IP, LDHB, ACLY, FARSA, MYL6B, SMARCA4, CCDC22, AGBL5, TUBA1B, COCH, CCNB1, PHTF1, TBCE, NCALD, ME2, TRIP12, MAGOH, PSMC5, PQBP1, PTS, MTCH2, CDC27, UBA5, YWHAZ, SLC39A7, DOLK, PPME1, GMDS, ORC4, TM9SF2, PSMD7, TFB2M, MRPS22, TRAPPC2L, CLGN, COPS6, KLHL7, STOML2, INTS13, BRAF, PYGB, TMEM14A, CORO2A, STYK1, RTCA, UBE2M, ABCF3, MRS2, HSPA9, VRK1, OGFOD1, SNRPD1, RBM12, SLC25A17, SMS, DENR, RPP40, G3BP2, PRMT7, PDK3, ARG2, NAT10, HACD3, CDK5, PSMB2, DDB1, PSMG1, TOMM70, OLA1, IMP4, PSMD12, PAH, ATR, POLR3C, OAZ2, COG5, GSTZ1, UQCRC1, TMEM126B, MAGED2, NDUFB11, GLRX3, FAIM, DPM1, IFT25, EPCAM, NARS2, B9D1, TPI1, GOT1, ERI3, PSMD5, DIMT1, APMAP, PIGH, PLAA, AP1S1, PSMA4, RNFT2, SNRPB2, ZMYM4, EFR3A, TXNDC9, IQSEC1, GNS, JPT1, TDRKH, TIMM10, FKBP3, ABHD10, PSD3, PARP2, ENTPD6, RPA3, BLMH, EIPR1, MRPS7, PPIH, COXFA4, NDUFC2-KCTD14, PEX1, ZNF318, MRPS15, TWIST1, H2AZ1, SRSF2, ATXN7L3B, EBNA1BP2, VDAC3, SRM, ARMCX5, DZANK1, FZD3, TIMM23, ARL1, MLH1, TLK1, TRMT61B, PMS2, ITPA, PCLO, MDH2, RFC3, MED28, GMFB, GLS2, RWDD2A, AP2M1, HSPA13, PIP4K2B, UBE2L5, RIMBP2, AGK, RCN2, TBPL1, PMPCA, WBP11, ARIH1, SMC2, CABYR, ETNK1, PIH1D1, ATP6V1G1, RER1, FOXK2, UBE2K, IRGQ, DNAJA2, OXCT1, SUPV3L1, PNPO, CUTA, WDR12, GNAS, QPCT, SLBP, TSPYL4, GDAP1, NME5, OSBPL3, JMJD4, EXOSC4, DDX41, SIDT1, CNIH3, METAP1, CNPY2, STX18
Column: pgen.1004173.s004.xls-2_CNS_down__2_CANCER_up-883_genes

Genes (347): STOM, ITGA7, KAT2B, SOX5, MECOM, MKNK1, ATP1B2, ACACB, EMP3, FLT1, PRKD2, HSPB1, MYO15B, PDLIM1, AFF1, PIEZO2, DNAJB2, FCGBP, BAG3, CSF1, FRYL, ROM1, TMBIM1, COL5A3, TAX1BP3, CEBPD, TINAGL1, SEPTIN8, NES, MLXIP, AMT, SRGN, VEZF1, MXD4, EPHX1, TOB2, RASSF1, SOX10, TNFRSF1A, MYO1C, MT1E, RAPGEF3, KCNN3, MTF1, ZFHX2, EPOR, IL10RA, TAF1C, DLC1, KANSL1L, MAN2C1, RPS6KA1, GNG5, ZDHHC14, SMTN, BEST1, RRAS, WASF2, DRAM1, CDKN1C, DDB2, CEP350, IST1, PAPSS2, GAS1, ZCCHC24, RUNX3, KTN1, GRAMD1C, TECPR2, FERMT2, MRAS, MT1G, RIN3, ZBTB20, ECHDC2, ZNF516, TMT1A, VNN2, NEO1, LMOD1, OSBPL11, BRPF1, ZBTB16, CCL16, MFNG, TXNIP, MT2A, MAML1, RBM38, RGCC, PLXND1, HIF3A, CP, FAM107A, UNC5B, NXN, GIMAP5, SERPING1, DNM2, STARD8, THRA, DDX24, RBL2, PER1, ATP1A2, RASSF4, KANK2, PXDC1, CTDSP1, AQP4, ITGA5, SLC47A1, RARRES2, TIE1, RAB31, GDPD3, P3H2, PALLD, AKAP10, CFHR1, KCNJ2, SGK1, TRIP10, MAP3K3, CRYBG3, FBXW4, ARHGAP45, ROBO3, PARD3, CD22, TNS2, PHF1, CSF1R, ZHX3, PRRG4, CXCR1, FGFR1, ITPKC, ABCA8, RNPEPL1, PDE4DIP, CRISPLD2, NIBAN1, DOCK5, DAPK2, SIDT2, NCOR1, SCAMP2, SMC1A, FSTL3, IL1R1, LPAR1, EIF3K, MT1X, LRIG1, NRIP2, CPED1, NT5C2, RREB1, YBX3, NFKBIA, PDZD2, KLHL2, IFITM3, KIF1C, FOXF2, TNFRSF1B, MINDY1, ADD3, DENND2B, RASL12, EMP1, MT1M, MT1F, MYOT, CDKN1A, TNS1, KLKB1, SMG6, CSPG4, LRCH3, GAB2, ANG, ITGA10, GNRH1, AHNAK, MXI1, CD300A, DOK1, LRRC32, SELENBP1, KCNJ8, HSPB2, HIVEP3, VPS13D, GJA4, NECAP2, PLAAT4, HIGD1B, TNFRSF10D, NEDD9, TFEB, SASH1, AQP1, SFTPB, CD163, MTMR10, SRP19, CALCOCO2, MTMR11, KLHL21, KIAA0040, DHRS3, ARHGEF18, LYVE1, CTDSPL, STAT5A, SEMA3B, SEMA6A, CASP7, MLC1, PIM1, PTTG1IP, GFPT2, CYP27A1, GIMAP4, EPHA2, SLC22A5, IRF2, SPTAN1, TUBB6, TRIM38, IL22RA1, LDB3, TAGLN, LDLRAP1, PHACTR4, ADAMTS1, S100A12, SLC14A1, PNMT, DNAJC1, NEDD4, PTH1R, SPN, CPM, BCL2, MID1, CEBPB, CDA, TNFRSF25, MAF, IL10RB, N4BP1, ABCA1, LGALS3, SNAP23, CSRP1, WBP1L, KIR3DL1, NBPF12, FNBP1, HAPLN2, TGFBR3, ID3, CXCL1, MT1H, STAB1, TMEM43, IL4R, SLC44A1, ACADVL, GJA1, CPQ, PRODH, PLSCR4, ENTREP1, LAT2, SULT1B1, TLR5, DGKG, MGAT1, PAIP2B, MSX1, TRAF3IP2, PLIN2, GNG11, NACC2, SLC7A7, SLCO4A1, CTDSP2, S100A8, AKR1C3, WSCD1, SERPINA5, PNISR, KIFC3, GEM, RETN, CYTH1, ARID5A, PURA, FGF2, HEPH, MT1HL1, PHLDB1, GNG12, MKNK2, SLC6A12, RIN2, CLDN5, PRELP, NAALADL1, LPP, RXRA, SUN2, PDGFRB, IL33R, IL11RA, ELF1, SELENOP, TMEM140, NUPR1, SLC9B2, SERTAD2, SLCO3A1, PDK4, TMEM94, ZNF34, DGKD, S100A4, DUSP1, ADIPOR2, LAMB2, DDAH2, FAM193B, PGPEP1, NFASC, KDSR, FGR, CAV1, CAPN2, LCAT, EFHD1, LTBP2, S100A9
Column: pgen.1004173.s004.xls-2_CNS_up__2_CANCER_down-370_genes

Paper: PMC3930576 (part 6 of 9)
